Paper: PMC5844114
Gene lists read by software from the paper's tables and supplementary files (Rummagene). Names were converted to human gene symbols, whatever the organism studied; row order is not kept.

Column: 12014_2018_Article_9189.nxml--Gene_name
Caption: proteins that are needed to discriminate between good and poor responders shown in Table **3**  Classification to nearest shrunken centroids for identification of the most class-discriminating proteinsGSTM3DCAF7PPIAATP6V1FCIAPIN1DHRS11UBE2Q1NUDCD3ZADH2
Genes (9): ATP6V1F CIAPIN1 DCAF7 DHRS11 GSTM3 NUDCD3 PPIA PTGR3 UBE2Q1

Column: 12014_2018_9189_MOESM6_ESM.docx-0-Gene_names
Caption: Additional file 6: Table S3. Genes upregulated in melanoma cells by TGFβ signaling correlating with proteins that were also found to be upregulated in the cerebral melanoma metastases by proteomics
Genes (136): A2M ABI3BP AEBP1 AK5 ALDOC ALOX5 APLP1 APLP2 AQP1 ASMTL ASPA ATP1B1 ATP6V1G2 BAIAP2 BASP1 BPGM C1S CADM1 CADM4 CALB2 CD59 CDH2 CEMIP2 CFH CFI CLIP2 CLSTN1 CLU COL12A1 COL15A1 COL1A1 COL1A2 COL5A2 COL6A1 COL6A2 COL6A3 CPE CTSB DNM1 DNM3 DPYSL2 DPYSL4 ENO2 EPHA4 FAM162A FBN1 FLNA FN1 FSCN1 GAA GJA1 GLB1 GNB5 GOPC HLA-B HPCAL1 IGFBP7 ITFG1 ITGB3 ITGB5 ITIH5 KALRN KCNMA1 KIFAP3 L1CAM LGI4 LOC102724197 LTBP1 LTBP2 LUM MACROD2 MARCKS MFAP2 MFGE8 MMP14 MOG MPI MRAS MYH9 MYOF NBEA NCS1 NDRG1 NEGR1 NES NISCH NOVA2 NPTXR NRN1 NTM OXCT1 P4HA1 P4HA2 PAM PCSK1N PGM2L1 PIGT PLXNA4 PLXND1 PRELP PRKAR2B PRKCA PTGFRN PTPRS RAB27B RASA1 ROGDI S100A1 S100A13 S100A4 S100A8 SCG2 SCG5 SFRP1 SH3BGRL3 SNAP25 SORBS1 SPP1 STK38L SYNGR3 SYNPO SYT7 TANC2 TAX1BP3 TCHH TF TGFBI THBS2 TLN2 TMED4 TRIO TSC22D1 TUBB2B UBE2I VAMP1 VASN
